Gene lists read by software from the paper's tables and supplementary files (Rummagene). Names were converted to human gene symbols, whatever the organism studied; row order is not kept.

Genes (5): ACE, ACE2, AGT, AGTR1, AGTR2
Column: fnsyn-13-638519.nxml--Gene_protein_name
Caption: neurons, endothelial cells, astrocytes, and microglia (Labandeira-Garcia et al., 2017; Jackson et al., 2018) (**Table 1**)  Expression of the RAS in neurovascular cells expressed in FPKMAGTR1AGTR2ACEACE2MasRAGT

Paper: PMC8100578
